Source: Rummagene, which extracts columns of genes from supplementary tables. Genes are given as human symbols even where the study used another organism, and not in the table's order.

Genes (1724): AAMDC ABAT ABCB4 ABCC10 ABHD1 ABHD18 ABTB1 ABTB2 ACACA ACAD11 ACAT1 ACIN1 ACSBG1 ACSL1 ACSL4 ACSL5 ACTG1 ACTN1 ACTR5 ACYP2 ADAM12 ADAM19 ADAM32 ADAM9 ADAMTS7 ADAMTSL4 ADGRA3 ADGRF3 ADGRG5 ADIPOQ ADPGK ADRB2 AFAP1L2 AGGF1 AGO1 AKAP10 AKAP9 AKIRIN2 ALCAM ALG12 ALG5 ALK ALKBH5 ALKBH7 ALKBH8 ALYREF ANAPC4 ANAPC7 ANGEL2 ANGPT2 ANKDD1A ANKH ANKLE2 ANKMY1 ANKRD10 ANKRD24 ANKRD26 ANKRD30BL ANKRD36 ANKRD46 ANKRD6 ANO2 ANP32A ANP32B ANTXR2 ANTXRL AP1B1 AP2A2 AP3M2 AP4E1 AP5Z1 APBB1 APC APH1B APMAP APOBEC3G APOL3 APP APRT ARAP3 ARG1 ARHGAP17 ARHGAP32 ARHGAP5 ARHGEF18 ARHGEF6 ARID3B ARID5B ARL4A ARL4C ARL6IP1 ARL6IP4 ARL6IP5 ARL6IP6 ARMC5 ARMCX4 ARPP19 ARRDC3 ARRDC4 ARSG ASCC1 ASCC2 ASNSD1 ASTE1 ASXL1 ATF1 ATF3 ATF7IP2 ATG10 ATG4B ATP12A ATP1A1 ATP5F1C ATP5MC2 ATP5MC3 ATP5MK ATP6V0A4 ATP6V0D1 ATP6V0E1 ATP6V1E1 ATP6V1G1 ATP8B1 ATP8B4 ATP9A ATR ATRX ATXN3 ATXN7L1 AUH AUTS2 AVEN AXIN2 B4GALT1 BABAM1 BACC1 BBS9 BCL2L14 BCL9L BCLAF1 BCR BDP1 BEX3 BHLHE40 BICD1 BIN3 BKGD BLCAP BLM BLMH BLOC1S2 BLTP3A BLTP3B BLZF1 BMPR1A BNC2 BOLA1 BRAP BRCC3 BRD1 BRD2 BRMS1L BSDC1 BTBD3 BTD BTF3 BTF3L4 BTK BTN2A1 BZW1 BZW2 C10orf95 C11orf58 C11orf65 C19orf12 C1QTNF9 C20orf96 C2CD3 C2orf15 C2orf42 C5orf22 C8orf58 C9orf78 CA6 CACUL1 CAGE1 CALCOCO1 CALM2 CALR CAMK2N1 CAMSAP2 CAPN2 CAPRIN1 CARS2 CASC3 CASP10 CASP2 CASS4 CBX3 CBX5 CCDC141 CCDC146 CCDC154 CCDC157 CCDC192 CCDC25 CCDC32 CCDC38 CCDC47 CCDC6 CCDC80 CCDC82 CCL3 CCL4 CCNG2 CCNH CCNJL CCNK CCNT2 CCR5 CCR9 CCSER1 CD164 CD302 CD4 CD58 CD6 CD7 CD72 CD82 CD8A CD8B CD99L2 CDC123 CDC34 CDCA7L CDCA8 CDHR5 CDIN1 CDK12 CDK3 CDK5RAP2 CDK6 CDKN1A CDKN2A CDS1 CEACAM21 CEBPD CEBPZOS CENATAC CENPH CEP128 CEP152 CEP250 CEP44 CEP68 CEP70 CEP97 CFAP100 CFAP119 CFAP57 CFDP1 CFL1 CFLAR CGGBP1 CHCHD7 CHGB CHIC1 CHKA CHM CHORDC1 CHPF CHRM5 CHST2 CHURC1 CIAO1 CIAO2B CIAPIN1 CITED2 CKAP4 CKS2 CLCN3 CLCN6 CLIC5 CLINT1 CLIP4 CLK4 CLN8 CLSTN2 CLTA CLTC CNN2 CNNM2 CNOT6 CNOT9 CNPY3 CNR2 CNTD1 CNTRL COBL COL4A6 COMMD6 COPB1 COPS7B COPS9 COQ2 CORO1A COX10 COX4I1 COX4I2 COX6C CP CPNE2 CPSF7 CPXM1 CRAMP1 CREBL2 CREBRF CRIP1 CRIP2 CRK CRLF3 CRTC2 CRYBG1 CSDE1 CSKMT CSNK1G2 CSNK2A1 CSRP2 CSTF2 CTAG2 CTBP2 CTC1 CTPS1 CTSH CTSK CUL9 CUTC CXCL5 CXCL8 CXCR4 CXXC4 CYP2U1 CYP4V2 CYREN CYSLTR1 CYTH3 CYTIP DARS2 DBR1 DCAF17 DCAF4 DCAF6 DCHS1 DCP2 DCST1 DCUN1D1 DCUN1D2 DDB1 DDI2 DDIT3 DDIT4 DDT DDX1 DDX17 DDX19A DDX31 DDX39B DDX42 DDX46 DDX60 DEAF1 DECR1 DELE1 DENND11 DENND2B DENND6B DGKA DGKH DHX29 DIAPH2 DIP2C DIPK2A DLEC1 DMTF1 DMTN DNAH17 DNAJA1 DNAJB6 DNAJC11 DNAJC18 DNAJC2 DNAJC27 DNAJC5 DNAJC7 DNAJC8 DNM3 DNMT3A DOC2B DOCK3 DOCK7 DOP1A DPEP2 DPEP3 DPP4 DPPA4 DRC3 DRD3 DRICH1 DTHD1 DTX1 DYNC1H1 DYNC2H1 DYNLL1 DYNLT1 DYRK2 DZIP3 ECHDC1 ECM2 ECSCR EDNRA EEA1 EED EEF1AKMT1 EEF2K EEFSEC EEIG1 EFCAB3 EFHD1 EHF EIF2B3 EIF2B5 EIF2S2 EIF3H EIF3L EIF3M EIF4A2 EIF4E3 EIF4G2 EIF5 EIF5A ELAPOR2 ELAVL1 ELL ELP3 EMB EMP1 ENOSF1 ENTPD4 EP400 EPB41L3 EPHB1 EPHX2 EPS15L1 EPS8L2 ERAP1 ERAP2 ERCC3 ERCC6 ERCC6L ERCC8 ERFL ERMARD ERN1 ESCO2 ESD ESR1 ETFRF1 ETNK1 ETS1 ETV3 EVC EVI5L EXOC1 EXOC5 EXOSC1 EXOSC10 EXOSC4 EYA2 EZH1 F12 FABP5 FAM156A FAM167B FAM171A1 FAM219B FAM91A1 FANCF FANCG FAXDC2 FBF1 FBL FBRSL1 FBXL16 FBXL18 FBXL3 FBXO4 FBXO9 FBXW4 FECH FERRY3 FGFR1 FHIP2A FHL1 FITM2 FKBP11 FKBP15 FLI1 FLII FLOT2 FLT1 FLVCR1 FMN1 FMO4 FMO5 FMR1 FNTA FOCAD FOXD2 FOXO3 FOXP4 FRK FRMD4B FUBP3 FUS FXN FYCO1 FZD4 G2E3 G3BP1 G3BP2 GAB3 GABRA2 GADD45GIP1 GAK GALK2 GALNT11 GALNT13 GALNT14 GALNT8 GANC GARRE1 GBA1 GCNA GCNT4 GDPD1 GEMIN5 GEMIN8 GET1 GFOD1 GFPT1 GGT7 GIPC3 GLCCI1 GLDC GLI1 GLI3 GMPS GNAI1 GNAI2 GNB4 GNG4 GNPAT GNPTG GNS GOLIM4 GORASP2 GPATCH2L GPR101 GPR137B GPR137C GPR155 GPR34 GRAMD1A GRAMD1B GRAMD2B GRSF1 GRTP1 GSTCD GSTK1 GTF2H1 GTF2H2C GTF2H3 GTF2IRD2B GTF3C2 GTF3C6 GTPBP10 GXYLT2 H2AC15 H2AC19 H2AX H2AZ2 H2BC15 H3-3A H3C2 H3C3 H4C16 HAGH HAPSTR1 HAT1 HAUS8 HCFC2 HCLS1 HCST HDAC2 HDAC4 HDAC5 HDAC7 HDAC9 HEATR1 HEATR5B HECTD2 HEG1 HELB HELQ HERPUD1 HEXIM1 HEXIM2 HGSNAT HHIP HHLA2 HIBADH HINT1 HIP1 HIP1R HIPK3 HIRA HLA-DRA HLA-E HLTF HMGB2 HMGN2 HNRNPA0 HNRNPLL HNRNPM HOXB4 HPS1 HPS5 HRAS HS3ST3B1 HSP90AA1 HSPA4 HSPE1 HTATIP2 HTATSF1 HTR2B HTRA4 HYCC1 IARS1 IBA57 ICAM1 ICE2 IDH2 IDS IER3 IFITM3 IFNG IFNL1 IFNLR1 IFT140 IFT88 IGF1 IGF1R IGFBP3 IHO1 IKBKB IKZF1 IL12RB2 IL16 IL21 IL32 IL4I1 IL5RA ILDR2 ILRUN ING4 INPP4A INTS13 INTS6L INTS9 INVS IPCEF1 IQANK1 IQCN IQGAP1 IRAK1BP1 IRAK2 IREB2 IRF1 IRS1 ISCU ITFG2 ITGA4 ITGA5 ITGAE ITPR3 JAM3 JOSD1 JPH1 JPH3 JPT1 KANK1 KANSL1L KARS1 KAT7 KATNIP KCNA3 KCTD14 KCTD20 KDM1A KDM3A KDM5B KHDC4 KHDRBS3 KIAA1328 KIAA1549 KIF13A KIF14 KIF1B KIF21A KIF22 KIF2C KIF5C KLC4 KLF4 KLHDC10 KLHDC4 KLHL15 KLHL22 KLHL3 KLHL6 KLHL8 KPNA3 KPNA4 KRCC1 KRIT1 KYAT3 L2HGDH LAGE3 LAMTOR4 LAMTOR5 LANCL1 LAYN LCA5 LCLAT1 LCMT1 LCNL1 LDHA LDLR LEMD3 LEPR LGALS4 LILRB3 LIMA1 LIMCH1 LIMD2 LIMK2 LIN54 LINGO2 LLGL2 LMAN2L LMNA LONRF2 LONRF3 LPGAT1 LRIG2 LRP10 LRP12 LRP2 LRRC34 LRRC37A3 LRRC37B LRRC46 LRRC7 LRRC70 LRRFIP2 LRSAM1 LSM2 LSR LTB4R2 LUZP1 LY9 LYL1 LYPD3 LYPLAL1 LYSMD3 LZTFL1 MACROD2 MAN1C1 MAP1A MAP1LC3B MAP2K6 MAP3K20 MAP3K4 MAP7 MAP9 MAPK13 MAPK9 MAPRE3 MARCHF9 MARCKSL1 MARK4 MAST4 MASTL MATN4 MBOAT1 MCC MCCC2 MCL1 MCM2 MCM5 MCPH1 MDM2 MDM4 ME1 MED12 MED14 MED15 MED26 METAP1 METRNL METTL16 METTL21A METTL3 MFHAS1 MGA MGAT4A MGLL MGP MGRN1 MIA3 MICU1 MIGA1 MINDY4 MIPEP MISFA MKRN2OS MMD MMP24 MMP25 MMRN2 MMS19 MMUT MORF4L1 MPEG1 MPPE1 MRE11 MRPL2 MRPL22 MRPL3 MRPL40 MRPL45 MRPL54 MRPS12 MRPS18A MRPS18C MSH2 MSH3 MSN MT-ATP8 MT1X MTAP MTERF3 MTG1 MTHFS MTHFSD MTIF3 MTM1 MTMR10 MTMR2 MTMR7 MTPN MTRES1 MUC4 MXD1 MYC MYH11 MYH9 MYL12A MYO16 MYO19 MYO1E MYO9A MYORG MYRF MYSM1 MZT2B N4BP2 NAA11 NAA25 NADSYN1 NAE1 NAPG NAV2 NBEA NBL1 NBN NBR1 NCAM2 NCBP1 NCK2 NCMAP NCOA6 NCOR2 NCS1 NCSTN NDEL1 NDOR1 NDRG3 NDUFAF2 NDUFAF5 NDUFAF8 NDUFB9 NDUFS1 NDUFS7 NECAP1 NECAP2 NEDD1 NEDD4L NEGR1 NEIL1 NEK4 NEMP1 NETO2 NEU3 NFIA NFX1 NGLY1 NIPA2 NIPAL3 NKAP NKTR NLGN3 NLGN4X NLRC3 NLRP7 NME2 NME7 NMT2 NNT NOP53 NOS1AP NOTCH1 NOTCH2 NOTCH4 NOX3 NPAT NPIPA1 NPM1 NPRL2 NR1I3 NR2C1 NR3C2 NRDC NRG1 NRP1 NSD2 NSL1 NSUN3 NT5C NTRK1 NUDCD3 NUDT16L1 NUF2 NUFIP2 NUP160 NUP205 NUP50 NUP85 NUP93 NXF1 NXN ODF2L OGFOD1 OMD OPCML ORAI1 ORC4 ORC5 ORMDL1 OS9 OSBP OSBPL2 OSBPL3 OSGEP OSTF1 OTUD5 OTUD7B OTULIN OXCT2 OXSR1 P4HA1 PABIR3 PACC1 PAFAH1B2 PAK6 PALS1 PANK2 PAPPA PAQR3 PARD6G PARP1 PARP15 PARP4 PATL1 PBX1 PCBP3 PCCB PCDH12 PCNX2 PCSK7 PCYT1A PCYT1B PDE4DIP PDIA6 PDK1 PDPR PDSS2 PDXK PDZD8 PDZD9 PDZK1 PDZRN3 PER2 PEX7 PFDN5 PGAM1 PGCKA1 PGM3 PHB2 PHF8 PHKA2 PHLDB3 PHRF1 PHTF1 PI4K2A PI4K2B PI4KB PIAS3 PIAS4 PIGF PIGG PIGL PIK3R1 PIN4 PIP5K1A PITPNA PIWIL4 PKD2L2 PLCXD2 PLD3 PLEKHF1 PLEKHF2 PLEKHG2 PLK3 PLPPR3 PLXDC1 PMEPA1 PMM2 PMS1 PNO1 PNPLA8 PNPT1 POGLUT1 POGLUT3 POLD4 POLE3 POLK POLR1C POLR2B POLR2K POLR3A POLR3B POLR3GL PON1 POR POU4F1 POU5F1 PPA1 PPCDC PPDPF PPFIBP2 PPIB PPIL6 PPM1D PPM1K PPM1M PPP1R10 PPP1R12B PPP1R2 PPP1R21 PPP4R2 PPP4R3A PPP4R4 PRCP PRDM11 PRDM4 PRDX1 PREP PREPL PREX1 PRICKLE2 PRKAB1 PRKAG1 PRKAR2A PRKAR2B PRKCI PRKD3 PRKRA PRKRIP1 PRMT9 PROCA1 PROK2 PROSER2 PRPF3 PRPF39 PRPF8 PRR3 PRR5L PRSS57 PRUNE1 PRXL2C PSD3 PSIP1 PSMD5 PSMF1 PSTPIP2 PTCH2 PTGES3 PTK7 PTPN1 PTPN14 PTPRD PTPRE PTPRM PTPRN2 PTTG1IP PUDP PXDN PXN PYGO2 QRSL1 QTGAL RAB11FIP1 RAB11FIP2 RAB11FIP3 RAB21 RAB27B RAB28 RAB2B RAB31 RAD23B RAD52 RADX RALGDS RAMP1 RANBP3 RAP2A RAPGEF4 RARS1 RARS2 RASAL3 RASGEF1B RASIP1 RBBP5 RBBP6 RBBP8 RBCK1 RBM10 RBM14 RBM19 RBM24 RBM25 RBM27 RBM3 RBM38 RBM39 RBM4 RBM41 RBMS2 RBMXL1 RBPJ RBSN RCAN2 RCC1 RCHY1 RCOR3 RECK RECQL REEP3 REPS2 RERE RESF1 RFTN2 RFX2 RGS1 RGS17 RGS2 RGS9 RHBDD1 RHOB RHOBTB3 RHOQ RILPL1 RILPL2 RINT1 RIOK2 RIOK3 RMND1 RMND5B RND1 RNF125 RNF144A RNF144B RNF168 RNF169 RNF170 RNF185 RNF19A RNF43 RNLS RNPC3 RORC RPA1 RPGR RPL36AL RPN1 RPP30 RPP38 RPS10-NUDT3 RRM1 RRP1 RRP36 RSPH1 RSPH10B2 RSPRY1 RSU1 RTKN2 RTN3 RTN4RL1 RUBCN RUFY2 RUVBL1 S1PR5 SAFB2 SAMD10 SAMD3 SAMD4B SAMHD1 SAT1 SBDS SBF2 SCAF11 SCAF4 SCAI SCAMP1 SCAP SCARB1 SCARB2 SCGB3A1 SCRG1 SCRN2 SDCCAG8 SDF4 SDHAF2 SDHB SDK2 SDR39U1 SEC11A SEC13 SEC14L3 SEC16A SEC22A SEL1L SELENOO SEMA4A SEMA4D SENP2 SEPTIN1 SERF2 SERPINB6 SERPIND1 SERTAD1 SETBP1 SETD1B SETD3 SETD7 SETDB1 SF3B3 SFMBT1 SFPQ SFSWAP SFXN1 SGCE SGCG SGK1 SGK3 SH2B3 SH2D1A SH2D2A SH3RF3 SH3YL1 SHBG SHPRH SIAH2 SIAH3 SIDT2 SIGLEC10 SIPA1L3 SKIC3 SKIL SLA SLA2 SLAIN1 SLAIN2 SLAMF1 SLC10A7 SLC11A2 SLC12A8 SLC18A2 SLC1A5 SLC20A1 SLC22A10 SLC24A1 SLC25A34 SLC25A46 SLC25A51 SLC25A6 SLC27A1 SLC27A4 SLC33A1 SLC35H1 SLC36A1 SLC38A5 SLC38A6 SLC3A1 SLC3A2 SLC43A1 SLC45A4 SLC4A10 SLC4A4 SLC4A8 SLC51B SLC52A1 SLC6A6 SLC7A6OS SLC9A1 SLCO3A1 SLFNL1 SMAD4 SMC1A SMC1B SMCO4 SMG1 SMIM24 SMPDL3A SNAI1 SNIP1 SNN SNRNP27 SNRNP70 SNRPB SNRPD2 SNRPN SNTB1 SNU13 SNX18 SNX19 SNX20 SP110 SP2 SPART SPAST SPATA20 SPDYE1 SPDYE3 SPEN SPG7 SPOPL SPPL2B SPTBN4 SPTLC2 SREK1 SRFBP1 SRP14 SRP19 SRP54 SRR SRRT SRSF3 SS18L1 ST3GAL1 ST3GAL3 ST3GAL4 ST3GAL5 ST8SIA4 STAMBPL1 STAT1 STIL STK11 STK25 STK40 STRADA STRN3 STX16 STX17 STX18 STXBP3 SUCLG1 SUDS3 SUGP1 SUMF2 SUN1 SUPT3H SUSD1 SUSD3 SVIP SYCE2 SYK SYNJ2 SYNRG SYPL1 TAC4 TAF4 TANC2 TANGO6 TAOK1 TAP1 TASP1 TBC1D16 TBC1D25 TBC1D30 TBC1D32 TBC1D8 TBCD TBCEL TCAF2 TCF4 TCP11L1 TDRD3 TEAD3 TECPR1 TECPR2 TECR TEFM TENM4 TENT4A TENT5C TERF1 TERF2 TESK2 TEX12 TFCP2 TFCP2L1 TFDP1 TFG TGS1 THAP3 THAP4 THOC5 TIMP1 TIMP2 TIRAP TLE1 TLE5 TM2D1 TM9SF3 TMA7 TMED5 TMEM106B TMEM117 TMEM135 TMEM150A TMEM163 TMEM168 TMEM184C TMEM209 TMEM220 TMEM230 TMEM238 TMEM248 TMEM267 TMEM268 TMEM269 TMEM33 TMEM38B TMEM41A TMEM44 TMEM50A TMEM50B TMEM62 TMEM87B TMF1 TMTC1 TMTC3 TMX2 TNFRSF10A TNFRSF10B TNFRSF10D TNFRSF21 TOGARAM1 TOM1 TOMM20L TOMM70 TOPBP1 TOR1AIP1 TP53BP2 TP53INP1 TPCN2 TPK1 TRAF1 TRAF2 TRAPPC1 TRAPPC12 TRAPPC2 TRAPPC4 TRAPPC8 TRAT1 TRDMT1 TRIM23 TRIM38 TRIM4 TRIM50 TRIM65 TRMT112 TRPV2 TRUB2 TSC22D2 TSEN15 TSLIG3B TSNAX TSPAN3 TSPAN5 TTBK2 TTC3 TTLL3 TTN TUBA1A TUBA1B TUBA4A TUBD1 TUBGCP3 TUT1 TVP23C TWSG1 TXNDC15 TYW3 UAP1 UBA2 UBALD1 UBASH3A UBASH3B UBB UBC UBE2D3 UBE2J2 UBLCP1 UBN2 UBOX5 UCHL5 UNC13B UNC5C UNC5CL UNG UNK UPK2 UPP1 UQCRB URM1 USH2A USP12 USP14 USP28 USP48 UTP23 UTY VAMP2 VAMP4 VAPA VAPB VASN VAT1 VCL VDAC3 VEZT VIRMA VKORC1L1 VPS13C VPS26B VPS53 VPS54 VPS8 WAPL WARS1 WASHC2C WASHC4 WDCP WDR19 WDR43 WDR47 WDR5 WDR75 WDR89 WHR1 WSB1 WTAP XKR4 XPA XPC XPO6 XRCC1 XRCC6 XRN2 XYLT2 YBX1 YEATS4 YIPF4 YPEL5 YTHDC2 YTHDF2 ZBED3 ZBED4 ZBTB1 ZBTB16 ZBTB2 ZBTB25 ZBTB4 ZBTB40 ZBTB43 ZBTB44 ZBTB49 ZC3H12A ZC3H12D ZC3H14 ZC3H4 ZC3H6 ZC3HC1 ZCCHC2 ZCCHC7 ZCWPW1 ZCWPW2 ZDBF2 ZDHHC11 ZDHHC13 ZDHHC21 ZDHHC23 ZFAND4 ZFP30 ZFP64 ZFP90 ZFYVE26 ZFYVE9 ZGRF1 ZKSCAN7 ZMYM5 ZNF100 ZNF107 ZNF12 ZNF134 ZNF135 ZNF138 ZNF141 ZNF143 ZNF160 ZNF212 ZNF217 ZNF229 ZNF232 ZNF266 ZNF274 ZNF33A ZNF346 ZNF362 ZNF367 ZNF37A ZNF398 ZNF41 ZNF410 ZNF438 ZNF44 ZNF441 ZNF469 ZNF484 ZNF487 ZNF490 ZNF496 ZNF516 ZNF526 ZNF549 ZNF551 ZNF552 ZNF563 ZNF565 ZNF569 ZNF615 ZNF626 ZNF652 ZNF66 ZNF683 ZNF700 ZNF704 ZNF709 ZNF736 ZNF738 ZNF763 ZNF79 ZNF814 ZNF831 ZNF850 ZNF852 ZNF862 ZNF865 ZNF880 ZNF891 ZNF91 ZNF93 ZNHIT1 ZNRF1 ZRANB2 ZRANB3 ZSCAN18 ZSCAN32 ZSCAN5A ZSWIM4 ZSWIM5
Column: jci-134-177492-s270.xlsx-Sheet1-Teplizumab_after_filtering_placebo_1

Genes (1830): AAK1 AARS1 ABAT ABCA5 ABCB10 ABCB7 ABCC4 ABHD12 ABHD15 ABHD16A ABHD18 ABHD3 ABLIM1 ABTB2 ACAD11 ACBD3 ACBD6 ACO2 ACSL3 ACSL5 ACTG1 ADA ADA2 ADAM10 ADAM12 ADAM15 ADAM17 ADAM22 ADAMTS2 ADARB1 ADAT1 ADCY3 ADGRE2 ADGRF3 ADIPOR2 ADNP ADPGK ADSS1 AFAP1 AFF4 AFG3L2 AGAP5 AGAP9 AGFG1 AGK AGPAT3 AGPAT4 AHCYL2 AK7 AKAP6 AKAP8L AKT3 ALCAM ALDH9A1 ALG12 ALK ALKBH3 ALKBH8 ALOX5AP ALS2 AMFR AMMECR1L ANGPT2 ANKH ANKLE1 ANKMY1 ANKRA2 ANKRD13C ANKRD23 ANKRD27 ANKRD36C ANKRD44 ANKRD46 ANKUB1 AOPEP AP1G1 AP1S1 AP2A2 AP3S1 APBA1 APBB1IP APC API5 APMAP APOBEC3F APOL1 APP AQP9 AQR ARAP2 ARF4 ARFGEF2 ARG1 ARGLU1 ARHGAP10 ARHGAP17 ARHGAP29 ARHGAP32 ARHGAP5 ARHGAP8 ARHGAP9 ARHGDIB ARHGEF1 ARHGEF18 ARHGEF38 ARHGEF6 ARID1B ARID3B ARID5B ARIH2 ARK2N ARL15 ARL17A ARL3 ARL9 ARMC8 ARMH3 ARNT ARPC1A ARPC1B ARPC4 ARRDC1 ARSJ ASXL1 ATAD2 ATE1 ATF1 ATF6 ATF7IP ATG13 ATG14 ATG16L1 ATG4B ATG7 ATL2 ATM ATOSA ATP10A ATP1B3 ATP2B1 ATP2B4 ATP2C1 ATP5F1E ATP5MC2 ATP5MC3 ATP6V0A2 ATP6V1H ATXN10 ATXN2 ATXN7 ATXN7L1 AVL9 AXIN1 AZIN1 BANP BATF BAZ1B BBLN BBS1 BBX BCAS3 BCCIP BCL11B BCL6 BCLAF1 BCR BIN3 BLTP3B BMAL1 BMP8A BNC2 BPIFC BRD2 BRD4 BRD9 BRF1 BRIP1 BRWD3 BSDC1 BTBD1 BTBD10 BTBD7 BTD BTG2 BTN2A1 C12orf75 C14orf93 C19orf73 C1QBP C1orf141 C1orf35 C21orf91 C2orf68 C2orf81 C6orf89 C7orf25 C9orf78 CA2 CA5B CACNA1B CACNA1D CACNA1G CACUL1 CALM2 CALR CAMK2N1 CAPN12 CAPN7 CAPRIN1 CAPRIN2 CAPZA1 CAPZA2 CARD11 CASD1 CASK CAST CASZ1 CBFA2T2 CCDC127 CCDC14 CCDC15 CCDC157 CCDC18 CCDC32 CCDC38 CCDC47 CCDC50 CCDC6 CCDC69 CCDC91 CCDC92 CCDC93 CCL4L2 CCN4 CCNB1 CCNC CCNK CCNL1 CCNT1 CCNT2 CCSAP CCT6B CD164 CD247 CD28 CD2AP CD300LF CD302 CD37 CD38 CD46 CD47 CD53 CD69 CD7 CD8A CD8B CD96 CDC27 CDC37L1 CDC40 CDC50A CDH13 CDH23 CDHR2 CDK11A CDK13 CDK14 CDK5RAP1 CDS2 CDYL CEACAM21 CEBPZOS CEMIP2 CENATAC CENPP CEP120 CEP350 CEP85L CERS5 CFAP100 CFAP161 CFH CFLAR CFP CGGBP1 CHAF1A CHCHD10 CHD1 CHD4 CHD6 CHD8 CHD9 CHIC2 CHKA CHMP2A CHODL CHP1 CHST10 CHST2 CHST7 CHUK CILK1 CIRBP CIRSR CKS2 CLEC16A CLEC2B CLEC2D CLIC5 CLINT1 CLIP1 CLIP2 CLK4 CLN5 CLNK CLSTN1 CMC1 CMSS1 CNIH2 CNKSR2 CNOT10 CNOT2 CNOT6 CNOT9 CNTNAP4 COA1 COBLL1 COG4 COG6 COL16A1 COLGALT1 COPA COPS2 COQ7 CORO1A CORO1C COX10 COX15 COX19 COX5A COX5B COX6B1 COX7C CPA5 CPEB2 CRCP CREB3L2 CRKL CRLF1 CRLF3 CRTC1 CRYBG1 CSNK1A1 CSTPP1 CTDSPL2 CTNNB1 CTNND1 CTR9 CTRC CUL4A CUL5 CUL9 CUX1 CWC27 CWF19L1 CWF19L2 CXCR3 CXCR4 CYB5B CYB5R4 CYP20A1 CYP2U1 CYP3A5 CYP46A1 CYTH1 CYTIP DAB2IP DAP DAW1 DBF4 DCAF1 DCAF10 DCAF13 DCAF5 DCP2 DCTN4 DCUN1D1 DDB1 DDHD1 DDI2 DDIT3 DDX28 DDX39A DDX46 DEF6 DENND11 DENND1B DENND4C DESI2 DGKD DHDDS DHRS3 DHX57 DHX9 DIAPH1 DIAPH2 DIDO1 DIP2B DIPK1A DIPK2A DIS3L2 DLEC1 DLG5 DMC1 DNAAF11 DNAH7 DNAJA1 DNAJB6 DNAJC8 DND1 DNM1L DNMT3A DNTTIP2 DOCK2 DOCK3 DOCK4 DOCK5 DOCK8 DOCK9 DOP1A DPH6 DPY19L1 DRC2 DRC9 DRG1 DSE DSTN DTD1 DTNB DTNBP1 DUS3L DUSP10 DYM DYNLT1 DYNLT4 EBF1 ECE1 EDA EDF1 EDRF1 EEF2 EEFSEC EEIG2 EFCAB13 EFCAB5 EFTUD2 EGFL8 EHBP1 EIF2AK4 EIF2B3 EIF2D EIF2S3 EIF3F EIF3G EIF3K EIF3L EIF4A2 EIF4EBP3 EIF4G3 EIF5A ELF1 ELF2 ELOB ELOVL5 ELP4 ELP5 EMC6 EMILIN2 EML2 ENPP2 ENTPD4 EP400 EPB41 EPB41L2 EPB41L4A EPB42 EPC1 EPG5 EPS15 ERAP1 ERBIN ERC1 ERCC1 ERCC2 ERCC8 ERGIC1 ERGIC2 ERMN ERO1B ERP27 ERRFI1 ESR2 ETF1 EVA1C EXOC2 EXOC4 EXOC6 EXOSC1 EXTL3 FAAH2 FAM117B FAM120A FAM120B FAM135A FAM13A FAM168A FAM168B FAM193A FAM217A FAM241A FAM3C FAM43A FAM91A1 FAR1 FARP2 FASLG FASTKD2 FBL FBLIM1 FBRSL1 FBXL17 FBXL20 FBXO10 FBXO21 FBXO28 FBXO3 FBXO31 FBXO32 FBXO33 FBXO34 FBXO38 FBXO42 FCHSD1 FCHSD2 FEM1C FEZ1 FGD3 FGD5 FGF2 FGFR1 FHIP1A FHOD3 FILIP1L FIP1L1 FIRRM FKBP14 FKBP5 FLCN FLI1 FLNA FLT3LG FNDC3A FNIP1 FNTA FOCAD FOSL1 FOXK1 FOXN2 FOXO3 FPGT FRAT1 FRMD4A FRMD4B FRRS1L FSAF1 FSD1 FUBP1 FXYD5 G3BP2 GAB1 GAB3 GADD45G GAK GALK1 GALNT2 GALNT3 GAPDH GAPVD1 GAREM1 GARRE1 GATA3 GATAD2A GBE1 GCHFR GCN1 GDE1 GDI2 GDPD1 GFI1B GFPT1 GGA3 GIGYF2 GINM1 GIT2 GLG1 GLIPR1L2 GLIPR2 GLRX GLS GLYR1 GMCL1 GMEB2 GNA11 GNA13 GNAQ GNB1 GNB5 GOLGA8A GOLGA8Q GOLGB1 GOLM2 GOLPH3 GORASP2 GPATCH8 GPBP1 GPBP1L1 GPCPD1 GPD1L GPHN GPR107 GPSM1 GPX4 GRAMD1A GRAMD1B GRB2 GRIP2 GSTP1 GTF2F1 GTF3A GTF3C2 GTPBP1 H1-3 H2AC15 H2AC19 H2AC20 H2AX H2AZ1 H3C7 H4C3 HACL1 HADHB HAPSTR1 HAUS3 HAUS7 HBB HBP1 HCAR3 HCRT HDAC2 HDAC4 HDAC6 HECA HEG1 HERPUD1 HES4 HEXIM1 HIGD1B HINT1 HINT3 HIPK1 HIPK2 HIPK3 HIVEP2 HK1 HLA-C HLA-DPB1 HLA-DQA1 HLA-DQA2 HLA-DRA HLA-DRB1 HLA-DRB5 HM13 HMBOX1 HMGN2 HNRNPA0 HNRNPA3 HNRNPD HNRNPF HNRNPL HNRNPM HOOK3 HOXB4 HS2ST1 HS3ST3B1 HSF2BP HSP90AA1 HSPA9 HSPBAP1 HSPE1 HSPH1 HTT HUWE1 HYCC2 HYKK IARS1 ICAM3 ICE1 IDI1 IDUA IER3 IFFO2 IFITM2 IFNAR1 IFNG IFT81 IGF1R IGF2R IGSF8 IKZF1 IKZF2 IKZF3 IL12RB2 IL17A IL17RB IL18R1 IL18RAP IL1B IL26 IL27RA ILKAP ILRUN IMMT INO80 INO80D INPP4A INPP5A INTS6 INTS8 INVS IP6K1 IP6K2 IPO7 IPO8 IQCB1 IQGAP1 IQGAP2 IRAK1 IRF2BP2 IRS2 ISG20 ITGA2B ITGA5 ITGA6 ITGAE ITK ITPKB IWS1 JAKMIP1 JAML JMY JPT1 KANSL1L KANSL3 KAZN KBTBD2 KCMF1 KCNQ5 KCTD13 KDM2A KDM4A KDM4B KDM4C KDM5A KDM5C KIAA0319 KIAA0513 KIAA1958 KIDINS220 KIF11 KIF21A KIF2A KIF3B KIF5C KIFC1 KLC1 KLC2 KLF10 KLHDC4 KLHL20 KLHL24 KLHL25 KLHL28 KLHL6 KPNA3 KRABD5 KRT10 KSR1 LARP4B LASP1 LAX1 LBH LCLAT1 LCMT1 LCORL LDHC LEMD3 LGALS3 LGALS8 LGR4 LHFPL3 LHPP LIN54 LLGL2 LMBRD1 LMTK2 LONP2 LPCAT1 LPCAT3 LPIN1 LPIN2 LPP LRCH1 LRCH3 LRIF1 LRMDA LRP12 LRPPRC LRRC37A3 LRRC40 LRRC8D LRRFIP2 LTB4R2 LUC7L3 LXN LY75 LYPD3 LYST LZTFL1 MACF1 MAD1L1 MADD MAEA MAFB MAGED1 MALT1 MAML3 MAN1A1 MAN1A2 MANBA MAP3K20 MAP3K5 MAP4K5 MAP7D2 MAPK1 MAPK14 MAPK8IP3 MAPRE1 MARCHF5 MATR3 MAU2 MAX MBTD1 MCL1 MCTP2 MCU MCUB MDH1B MDM4 MDN1 ME1 MECP2 MED12L MED15 MED23 MED30 MED31 MEF2A MESP1 METTL16 MFSD11 MFSD6 MGA MGAT1 MGAT4A MGAT5 MGP MIA3 MICAL2 MICU1 MIER1 MIGA1 MIGA2 MINDY2 MIS12 MKNK1 MKRN2OS MLLT3 MLXIP MMP24 MNAT1 MOB2 MOB3A MOB4 MON1B MON2 MORF4L1 MORF4L2 MORN1 MORN3 MOSMO MOSPD1 MPRIP MPZL1 MPZL2 MROH1 MROH8 MRPL10 MRPL18 MRPS12 MRPS14 MRPS9 MSL2 MSL3 MSN MT-ATP8 MT-ND6 MTDH MTERF4 MTFP1 MTFR1 MTMR10 MTMR3 MTMR6 MTOR MTREX MUS81 MYBL1 MYCBP2 MYEF2 MYLIP MYO6 NAA25 NAA35 NAMPT NAP1L4 NAP1L5 NAPA NAPRT NBR1 NCBP1 NCBP3 NCF2 NCK1 NCKAP1L NCOA3 NCOA4 NCOA5 NCOA6 NCOR1 NCOR2 NDFIP1 NDUFAF2 NDUFAF7 NDUFB4 NDUFB9 NDUFV2 NEDD1 NEK2 NEK9 NELL2 NEMF NEO1 NFATC1 NFATC3 NFE2L2 NFE2L3 NGLY1 NIF3L1 NIN NINJ2 NIPSNAP3A NKD1 NKPD1 NKTR NLK NLRC3 NLRC4 NLRP1 NME9 NMT2 NOL10 NOM1 NOMO2 NOP53 NOP56 NOSIP NPEPL1 NPHS1 NPLOC4 NPM1 NR2C2 NR2F6 NR3C2 NRXN1 NRXN3 NSD2 NSMAF NSMCE3 NT5C3A NT5DC2 NTRK1 NUAK1 NUBPL NUCLEOLIN NUDT11 NUDT4 NUFIP2 NUMB NUP107 NUP133 NUP155 NUP210 NUP210L NUP214 NUP88 NUP98 OCA2 OCIAD1 ODC1 ODF2L ODR4 OGT OMG OPA1 OPRM1 ORC2 ORC4 OSBP2 OSBPL3 OSTF1 OTUD7B OTULINL OXCT1 OXSR1 P4HB PACS1 PACSIN2 PAPOLG PARD6G PARG PARP15 PARP8 PATJ PBRM1 PBX3 PBXIP1 PCBD2 PCCA PCED1B PCGF5 PCM1 PCMTD1 PCNX1 PCNX2 PCSK5 PDE4D PDE5A PDE7A PDGFD PDK3 PDS5A PDS5B PDXDC1 PDXK PDZD8 PEAK1 PEBP1 PELI2 PER2 PER3 PERP PEX16 PEX3 PFDN6 PGAP2 PGCKA1 PGM2 PHACTR1 PHF20 PHGDH PHIP PHKA2 PHLDB2 PHLPP1 PHLPP2 PHTF2 PHYKPL PI4K2B PI4KA PIAS2 PICALM PIGF PIGV PIK3C2A PIP4K2A PITPNB PIWIL4 PJA2 PKD2L2 PKN2 PLAAT2 PLCL1 PLCL2 PLEKHG1 PLEKHG3 PLP2 PLPP1 PLPPR3 PLXDC2 PNN PNP PNRC1 POGZ POLA1 POLB POLG2 POLH POLR1C POLR2A POM121 POM121C POMGNT2 POU2F1 POU2F3 PPA1 PPARD PPFIA1 PPHLN1 PPIL3 PPM1F PPP1CB PPP1R10 PPP1R12A PPP1R12B PPP1R15A PPP1R15B PPP1R18 PPP2R2A PPP2R2B PPP2R5E PPP3CB PPP3CC PPP6C PPWD1 PRCC PRDX1 PRELID2 PREP PREX1 PRKACB PRKAG1 PRKAR1B PRKAR2A PRKCB PRKCG PRKCQ PRKDC PRKRIP1 PRMT2 PRMT7 PRORP PRPF39 PRPF8 PSEN1 PSMB7 PSMD12 PSMD14 PSMD5 PSMG3 PTBP3 PTCD3 PTCH2 PTK2 PTP4A2 PTPN1 PTPN11 PTPN2 PTPN4 PTPRA PTPRS PTTG1IP PTX3 PUF60 QRSL1 QSOX1 RAB11FIP1 RAB12 RAB14 RAB18 RAB1A RAB28 RAB2A RAB35 RAB3GAP2 RAB40B RAB5A RAB6A RABIF RAD23B RAF1 RALGAPA2 RALGAPB RALY RAP1B RAP1GDS1 RAPGEFL1 RARA RARG RARS2 RASAL1 RASAL3 RASD2 RASGRF2 RAVER2 RB1 RBBP4 RBCK1 RBFOX2 RBM10 RBM25 RBM26 RBM3 RBM33 RBMS1 RC3H1 RCOR3 RDH13 RELB RELCH RELL1 RELT RERE REST RETREG1 RETSAT RFC5 RFFL RFX2 RFX3 RFX7 RGCC RGL4 RGPD8 RGS1 RGS18 RGS3 RHD RHOB RHOF RIF1 RIN3 RINT1 RLIM RMC1 RMI1 RMND5A RNF11 RNF111 RNF138 RNF185 RNF207 RNF215 RNF216 RNF34 RNF4 RNPC3 RNPS1 RO60 RORC RPA1 RPL13A RPL22L1 RPL36AL RPL7 RPN2 RPRD1B RPRD2 RPS6KA2 RPS6KA3 RPS6KA5 RPS6KB1 RPS6KL1 RPTOR RRAS2 RRBP1 RRM1 RRP1B RSF1 RSPH9 RSRC2 RSRP1 RSU1 RTN3 RTN4 RTN4RL1 RTTN RUFY1 RUVBL1 RUVBL2 RXRA RYK RYR3 S100A11 S100A5 SACM1L SAE1 SAFB2 SAMD15 SAMD8 SAP130 SART1 SAT1 SAXO2 SBDS SCAF11 SCAF4 SCGB3A1 SCLT1 SCN1B SCX SDF2L1 SDR42E2 SEC14L6 SEC16A SEC23A SEC31A SEC61A1 SEC61B SEC63 SECISBP2 SECISBP2L SEL1L3 SELENOF SELENOI SELENOK SEMA4D SENP2 SENP6 SENP7 SEPTIN1 SEPTIN2 SEPTIN6 SERF1B SERGEF SERINC1 SERTAD1 SERTAD2 SESN1 SET SETD3 SETD5 SETD7 SF1 SF3B6 SFMBT1 SFMBT2 SFT2D1 SGK3 SH2B2 SH2B3 SH2D2A SH3KBP1 SHF SHOC2 SIAH1 SIK2 SIMC1 SIN3A SIPA1 SIPA1L2 SKAP1 SKIC3 SLAIN2 SLC10A1 SLC10A7 SLC19A2 SLC1A2 SLC22A15 SLC23A2 SLC25A12 SLC25A15 SLC25A17 SLC25A25 SLC25A3 SLC25A32 SLC25A36 SLC25A6 SLC26A3 SLC2A1 SLC2A3 SLC30A9 SLC31A1 SLC35A3 SLC35B3 SLC35D4 SLC35F1 SLC35F5 SLC39A4 SLC39A7 SLC43A2 SLC44A2 SLC51A SLC67A2 SLC7A6 SLC9A6 SLC9A9 SLCO3A1 SLFN12L SLFN5 SLFNL1 SLTM SLX1A SMAD2 SMAD3 SMAD4 SMAP1 SMARCA2 SMARCA5 SMARCC1 SMC1A SMC5 SMG9 SMIM1 SMIM19 SNIP1 SNRNP200 SNRPA1 SNRPB SNX1 SNX13 SNX29 SNX30 SNX4 SNX6 SOCS1 SORL1 SOS2 SP100 SP140 SP3 SP4 SPAG1 SPAG5 SPAG6 SPATA13 SPATA21 SPCS3 SPDEF SPDYE1 SPESP1 SPI1 SPIN2A SPINT2 SPPL3 SPRY1 SPTAN1 SPTBN4 SPTLC1 SPTY2D1 SREK1 SRFBP1 SRP14 SRPK1 SRRM1 SRRT SRSF10 SRSF11 SRSF3 SRSF9 SS18L2 SSBP1 SSBP2 SSH2 SSR3 SSR4 ST7 ST8SIA4 STAG2 STAP1 STARD10 STAT3 STIM1 STIM2 STK10 STK11 STK38 STK39 STRBP STRN STRN3 STT3B STX10 STX16 STX18 STXBP5 SUCLA2 SUCLG1 SUCLG2 SUCO SUMF1 SUMO1 SUPT3H SUPT5H SUPT6H SUSD4 SVIL SYF2 SYNE1 SYNE2 SYNJ1 SYNJ2 TACC1 TAF12 TAF2 TAF3 TAF4B TAFA1 TAOK1 TAOK3 TAPT1 TARS1 TASP1 TAX1BP1 TBC1D13 TBC1D14 TBC1D15 TBC1D22B TBC1D8 TBCK TBX21 TCERG1 TCHP TCP11L2 TECPR2 TENT2 TENT4A TET2 TET3 TEX2 TFDP2 TGFBR3 TGOLN2 THEMIS THOC1 THOC2 THRAP3 TIAM2 TIPARP TJAP1 TKTL1 TLK2 TM9SF2 TMCC1 TMEM130 TMEM131 TMEM131L TMEM135 TMEM143 TMEM14A TMEM154 TMEM156 TMEM161B TMEM163 TMEM168 TMEM181 TMEM184C TMEM185A TMEM222 TMEM223 TMEM231 TMEM248 TMEM263 TMEM267 TMEM41B TMEM44 TMEM62 TMEM65 TMEM87A TMEM91 TMIGD2 TMOD3 TMX2 TNFRSF10A TNFRSF10B TNFRSF25 TNKS TNKS2 TNPO1 TNPO3 TNRC6C TNS3 TOM1 TOP1 TOPBP1 TOR1A TOR1AIP1 TOX TP53BP1 TPBGL TPCN2 TPD52 TPP1 TPST1 TRA2A TRAF6 TRANK1 TRAPPC11 TRAPPC9 TRIM33 TRIM39 TRIM44 TRIM52 TRIM62 TRIP11 TRIP4 TRIT1 TRPC4AP TRPM7 TRRAP TSC22D1 TSHZ1 TSPAN32 TSPYL4 TTC14 TTC17 TTC19 TTC3 TTLL4 TUB TUBA1B TUBGCP3 TUG1 TULP4 TUT4 TWF1 TXK TXNDC11 TXNDC16 TXNRD1 UAP1 UBA2 UBA3 UBA6 UBAP2 UBASH3B UBE2A UBE2E1 UBE2E2 UBE2F UBE2K UBE2L3 UBE2O UBE2Q2 UBE3C UBE4A UBE4B UBL3 UBL5 UBR2 UBR3 UBR4 UBXN4 UEVLD UFC1 UHRF1 UHRF2 UIMC1 UPK1A UQCC1 UQCRC2 UQCRH URB1 USB1 USF3 USHBP1 USP10 USP14 USP15 USP20 USP22 USP25 USP32 USP33 USP34 USP42 USP45 USPL1 UST UTP23 UTRN VAMP1 VASN VAV3 VCP VDAC2 VEZT VIM VKORC1 VOPP1 VPS13C VPS26A VPS54 VPS9D1 VRK2 VSIG10 VTA1 VTI1A VWA8 WAC WASHC2C WASL WDFY2 WDHD1 WDPCP WDR12 WDR20 WDR26 WDR27 WDR33 WDR48 WDR70 WDR75 WDR86 WDR91 WDTC1 WNT11 WRNIP1 WWC2 WWOX WWP1 WWP2 XBP1 XPO6 XPO7 XRCC5 XRCC6 XRN1 XXYLT1 YARS1 YLPM1 YPEL3 YTHDC2 YWHAE YWHAQ YY1AP1 ZBED4 ZBP1 ZBTB1 ZBTB10 ZBTB17 ZBTB2 ZBTB35 ZBTB43 ZBTB44 ZCCHC14 ZCCHC2 ZCWPW2 ZDHHC17 ZDHHC20 ZER1 ZFC3H1 ZFP90 ZFR ZFYVE27 ZFYVE9 ZKSCAN5 ZMYM2 ZMYND11 ZMYND19 ZNF10 ZNF100 ZNF121 ZNF134 ZNF14 ZNF146 ZNF148 ZNF217 ZNF254 ZNF267 ZNF335 ZNF33A ZNF350 ZNF385D ZNF407 ZNF420 ZNF431 ZNF461 ZNF480 ZNF484 ZNF506 ZNF507 ZNF548 ZNF552 ZNF565 ZNF573 ZNF587B ZNF626 ZNF654 ZNF682 ZNF708 ZNF709 ZNF710 ZNF721 ZNF736 ZNF740 ZNF766 ZNF775 ZNF783 ZNF789 ZNF81 ZNF813 ZNF814 ZNF91 ZNFX1 ZNRF1 ZNRF3 ZSWIM5 ZW10 ZZEF1
Column: jci-134-177492-s270.xlsx-Sheet1-Teplizumab_after_filtering_placebo_2

Paper: PMC11405034 (part 4 of 4)
